Gene lists read by software from the paper's tables and supplementary files (Rummagene). Names were converted to human gene symbols, whatever the organism studied; row order is not kept.

Genes (20): TRPC1, TRPC3, TRPC4, TRPC5, TRPC6, TRPC7, TRPM1, TRPM2, TRPM3, TRPM4, TRPM5, TRPM6, TRPM7, TRPM8, TRPV1, TRPV2, TRPV3, TRPV4, TRPV5, TRPV6
Column: v1.xml-Table_2-Mouse

Paper: PMC5443561
